Gene lists read by software from the paper's tables and supplementary files (Rummagene). Names were converted to human gene symbols, whatever the organism studied; row order is not kept.

Genes (5): EGFR ALK VEGFA CD274 ROS1
Column: tcrm-13-223.nxml--Target
Caption: of this drug in the context of the other targeted therapies (Tables 1 and **2**)  Trials leading to FDA approval of targeted therapies for advanced NSCLCEGFRVEGFALKROS1VEGFR-2EGFRT790MPD-1PD-L1

Paper: PMC5328134
